Paper: PMC11094960
Source: Rummagene, which extracts columns of genes from supplementary tables. Genes are given as human symbols even where the study used another organism, and not in the table's order.

Column: 13287_2024_3740_MOESM1_ESM.pdf-52-Collagen
Genes (7): TGFB3, FGF2, MMP13, MMP3, MMP9, TGFB2, CSF1R

Column: 13287_2024_3740_MOESM2_ESM.docx-0-Gene
Genes (9): SOCS3, CDK2, CSF1R, TGFB3, PTGS2, TGFB2, MMP9, E2F1, TP53
